Paper: PMC10265985 (part 17 of 28)
Gene lists read by software from the paper's tables and supplementary files (Rummagene). Names were converted to human gene symbols, whatever the organism studied; row order is not kept.

Column: pnas.2300052120.sd03.xlsx-OLI-GeneId
Caption: Dataset S03 (XLSX)  Click here for additional data file
Genes (1832): DAPK2, NXPH1, ADAMTSL3, CLIP2, CDH19, ARMC8, NUFIP2, VMP1, PMVK, RERE, TUBGCP5, IMMP1L, CDK5RAP2, STXBP1, RHOBTB1, JUN, MAP2, FGF1, TUBA1A, ARHGAP21, PWWP3A, ABHD3, NT5DC1, CCNY, TENT5A, SNCA, CNP, UBC, ANK3, ATP2C1, ZNF536, PTGDS, ANAPC5, DST, TMEM98, WDR59, SPARCL1, TMCC2, GAREM1, XPO1, MMP16, FNDC3B, DNAJC7, EIF5, MCC, TMEM87A, LDB3, NRXN3, PLCG2, NUCB1, KANTR, ADD1, ANLN, SPATS2L, PLD5, PDE10A, ELAPOR2, CFL1, AOAH, HNRNPU, TPTEP2-CSNK1E, SNRNP70, ERBIN, PDE7A, RPL39, DHTKD1, ZMYND8, GOLM2, POLA1, MTMR10, CCDC7, DSCAM, NLGN1, PGBD5, AFDN, IFT88, EEPD1, NFX1, WDFY2, MAP3K5, KTN1, PPP1R3E, DNMT3A, HINT1, ZDHHC11B, ABR, ZGRF1, LUC7L, ADGRL2, FKBP4, MT3, ATP5F1E, AGAP1, MAML2, NTRK3, PSMF1, ITGA1, L3MBTL4, SLC24A3, WDFY3, GULP1, SETBP1, PCDH7, PRKACB, SHTN1, BRMS1L, ALS2, CNTRL, HNRNPA2B1, DOCK10, NAA16, DEPTOR, C12orf76, RAB31, PAQR8, LRRC23, PDE8B, NDRG1, COXFA4, CSGALNACT2, NAP1L4, GATAD2B, CDC42SE2, NFIL3, ELOVL5, ARHGAP23, KLHL3, PNLDC1, NTM, MSI2, PGK1, C17orf67, JAKMIP3, ZNRF3, SOX8, HECW2, PPWD1, HS3ST5, RECK, NALCN, TNS3, UTRN, GPBP1, GIPC2, TNS1, GPC6, RIF1, BCAS3, SOD1, DTNA, MAP3K20, HYCC1, ARPP19, MYO5A, MOB4, SMAD3, TTLL5, FAR1, MEIS1, MOG, GPM6B, NSMCE2, SLC6A15, PLEKHB1, SLCO1A2, SPATA7, HAUS2, MEGF10, B3GLCT, ZNF365, AHNAK, ATR, INSYN2B, PRXL2A, TMEM117, GLIS3, MTCL2, ATP2B1, WWOX, GARNL3, SDCCAG8, PTMS, WASF2, CREB5, SAMD4A, SPNS2, INVS, KLHL4, PRKAR2A, ZCCHC24, PCNT, GRAMD2B, HDAC8, PHYHIPL, PREX2, WDR44, CRIM1, CNOT10, ARF1, DNM2, ENC1, RNF13, GOLGB1, SEZ6L, HSPH1, FA2H, MAFF, KIAA1958, RBMS1, PGAP1, PIBF1, ACSL3, DLC1, C1orf21, OCIAD1, COLGALT2, SMARCC1, PCGF5, CTNNA2, PKP2, HDAC11, MGA, AKAP12, KIF13B, ANKRD13A, HPSE2, TBC1D5, POLK, WSB1, CTDSPL2, ITPR2, HSPA4, HSPA4L, SESN3, NRDC, CALM3, SLC7A2, BRINP3, PLLP, PPFIBP2, MAPK4, SNX4, CEP70, KCNMA1, SMC6, NEK3, LITAF, LRFN5, SLC31A2, OTUD7A, TMSB4X, IQCJ-SCHIP1, RYBP, HSPA1A, OTUD7B, PDE7B, ARHGAP26, ZNF708, LPGAT1, RAB6B, YARS1, RGCC, NEGR1, ARHGAP5, CDK19, PHLDB1, TRIM59, SPOCK1, ARHGEF26, METTL16, AMPD3, CYB5R4, SH3TC2, NAV1, RNF130, CEP192, TMA7, OAZ1, DNER, GRB10, FRMD6, SLC35F1, GLDN, PLCB4, NUDC, ADARB2, NEBL, ARHGEF7, TBPL1, CABLES1, PLEKHA2, RBPMS, SOD2, FNIP1, UVRAG, MKRN3, SRP14, SCD5, PPCDC, KCTD3, TMPRSS9, EPN2, ZFAND3, FARP1, ZSCAN30, NKAIN2, CCT4, GABARAP, ZDHHC9, SNAP23, PRKAA2, MOB3B, DYNC1I1, TECPR2, ARHGAP29, NFASC, DYSF, MAPK8, PRDX2, ST18, RTN1, FOXN2, NBEAL1, PLEKHA7, ADIPOR2, RPL7A, IQGAP1, ATP5MC3, UST, LUC7L3, SPTAN1, ADGRV1, NKAIN1, PLA2R1, CHST15, DNM3, NEO1, ANO6, AZIN1, ME1, ORC3, SLC22A15, ARL6IP1, RABGAP1L, ENDOD1, ABHD17B, SLC38A1, BPTF, RRAS2, PHACTR3, UBE2H, PPIA, VWA8, AHCTF1, FZD3, RBAK-RBAKDN, TMCC1, TNRC6C, UPF3A, TMTC2, FAM171A1, NCBP3, LRP1, CACNB2, ZBTB20, CREG2, NUMA1, NUBPL, CPPED1, TLN2, RAB30, CCDC146, TMEFF2, DMXL1, ZHX3, RNF111, LMO4, SPOCK3, NID1, MAPT, BEST1, CEP350, ADSS2, RFC1, ZDHHC20, ZKSCAN1, SAT1, LRP2, FANCL, NEMF, KIZ, PCCB, CUEDC1, QDPR, RBM25, HSPA9, PPP1R15A, ZNF248, NR2F1, EFCAB13, SSBP2, TSPYL1, VCAN, SQSTM1, REPS2, SNX30, CAPS2, DMAC2L, RYR3, ACSL1, PGM2L1, MTSS1, SDK1, PDZRN3, FAM13C, NSRP1, MTMR4, KIAA1217, ELMO1, SECISBP2L, SLF2, RPRD2, ENPP2, ZNF195, MYSM1, ATP6V0C, SLC4A7, CPEB1, ALDH1A2, SLC7A11, CLIP4, USPL1, ATP9B, SERINC1, SFSWAP, MYO1E, COL1A2, LASP1, CEP170, PRKCA, EIF4A1, RPS6KA3, BACE2, ZNF516, SPRED2, PTPRG, KATNIP, QKI, SCG3, GSN, ZNF33A, DKK3, ARHGAP22, MID1, GOLGA4, RASGRP3, ATP11B, ZNF652, CGAS, RPL17, PNN, PIGU, MBP, ARNT2, VPS13C, SNX29, DPH6, ABLIM1, IGF2BP2, MDGA2, PTBP2, JAM3, LUZP2, LRP1B, PRUNE2, PRKD1, BMPR1B, CCDC82, GRID1, DAAM2, PSAP, ERCC6L2, MRPL48, BMERB1, TOM1L2, ARAP2, ERMN, NASP, CTTNBP2, HSPE1, ITPKB, WIPF1, GLUL, ZEB2, TRPM6, SYT14, YWHAE, HACD2, CDK6, CCDC148, IFRD1, DOCK9, TSPYL2, MSH2, HERC1, ASH1L, SCOC, ANKRD36, FNIP2, FUT8, NSD3, KLHL2, PITPNC1, ATP1A2, RAPGEF5, ATP5F1B, SH3GL3, MINK1, SGK1, ZNF644, ZBTB44, ALMS1, STK40, SEPTIN4, KCTD7, PEG3, AMD1, ITM2B, MKNK2, SZT2, AMER2, TJP1, GLS, CCAR1, SPAST, UGGT2, GNAS, CHN2, SRPK2, SEMA5A, DYNLL1, ATP6V1C1, ATP13A3, STXBP6, SETD2, SLC12A2, PTPN11, PBX1, DGKG, MTR, TLE4, CPM, FAM13A, CSNK1A1, IBTK, APBB2, PRKN, MAP1B, NHSL1, FGFR2, MARCKS, YWHAB, ITGB8, RPS28, MAP4K3, LSS, MARK3, PRICKLE1, KCNK2, LRP6, SDC2, FOLH1, GTF2IRD2B, ELF1, NCAM1, DICER1, UBB, RBPJ, PALLD, MON2, TCHP, ATCAY, PREX1, ANKS1B, BIN1, CBFA2T2, DENND11, MEGF9, PREPL, FDFT1, CD9, TCF7L1, GABBR1, CST3, MARCHF8, DOCK5, DISP1, PRRX1, ATF7IP2, GAB2, RTTN, MSH3, EXOC6B, ENOX2, VPS35L, PPP1CB, NHS, SAMTOR, PIEZO2, CDC14A, ABI3BP, FBXO31, LARP4, ARFIP1, TMEM63A, BDP1, ARHGAP6, PPP4R2, OFD1, BCL2, PHTF2, VAMP2, MAST4, CECR2, GPC5, CDH20, RUNX1T1, PCSK6, BMPER, PLD1, MEF2C, GATAD1, PEX5L, MAN2A1, TEAD1, NRCAM, SUPT3H, EGFR, CREM, RAPGEF2, GABRA1, STEAP2, MCCC1, MEST, HSP90AA1, RAB11FIP4, MPC1, MTHFD1L, CARF, KDM6A, GNAL, ZFR, TRIM69, SERPINE2, LDHB, STPG4, HMGXB4, ZNF471, AKAP13, JAKMIP2, AHSA1, ITFG1, SETD5, SH3BGR, SLC25A48, PTPRD, NPAS2, NDFIP1, GMDS, ANKRD12, ITGAV, NAV2, TMEM165, SASH1, GNAI1, ARHGAP10, CCND2, SLC25A13, MGAT5, FAM107B, PAN3, FAM149A, SYNE2, UBE4B, OLFM1, ARHGEF12, HIBADH, PLOD2, CALY, PHC2, ATM, SNX3, BAG3, KLF7, COL5A3, CCP110, STMN1, RELCH, MORF4L2, SESTD1, ZNF638, USP31, LRRC63, ENO4, PAM, CREB3L2, SEPTIN7, ATP2A2, SLC7A5, RAMP1, TSPAN15, GPR75-ASB3, ELMOD1, OPA1, AFMID, SIK2, COPA, MLF2, ATP5MJ, MPRIP, GABRB1, ADCY8, PRKAG2, HIBCH, PDE5A, ACER3, PIGN, GAPDH, TLE5, SLC6A8, NKRF, KIAA0930, IGSF11, ANAPC4, YLPM1, ZNF483, MRPL18, SORCS2, RPL41, PHACTR2, MAGI2, ANKHD1, EEF1G, SNX6, BBS9, PIP4K2A, FSTL1, MVB12B, PRNP, MLH3, LONRF2, GSTO2, COL4A5, PFN2, RPL37A, MYOF, MTCH1, RNASEH2B, PDCD7, PHKB, PHIP, RTKN, RGS4, ZNF608, SNX19, GPATCH8, THOC1, MAGI1, TCP11L2, PLCE1, LRRC7, GRIN2B, PRKD2, SLC10A7, ATXN10, DDI2, FAM228B, PTPRK, AGO4, SYNJ2, UNC5C, PALS1, RPL11, MTERF1, DDAH1, ATP5ME, TUT4, PDK4, FAM171B, SRSF11, SDK2, PIGC, C9orf85, TF, MAN1A1, CNTNAP4, CCK, TRAPPC9, RCBTB1, TULP4, CCDC50, FGD6, DMTF1, MAGEC3, CYP27A1, KMT2A, TAFA5, ACSL6, PTPRM, P2RX7, LMF1, NKX6-2, PACS1, CCM2, PPARGC1A, TANGO6, RBL2, GNAO1, AEBP1, USP47, SYT9, SLC38A2, MET, ZC3HAV1, SRRM1, FKTN, SNCAIP, ATP1B3, EIF4G3, BSCL2, RNASEK, RSRC1, ARMCX5-GPRASP2, NIPAL3, GFPT2, CTNNB1, ATG14, PHLPP1, INSR, NFIX, SCAPER, IFI16, ANK2, PXK, H2AC6, CACHD1, MERTK, MAP7, GJA1, HERC2, SGMS1, THY1, ANKRD18A, EMC2, CLU, PPP2CB, YAP1, CADM4, PLPP3, SAMHD1, TACC1, DNAJB1, TTYH2, LRBA, PLAAT3, NKAIN3, CDIN1, SVIL, WDR70, SHROOM4, CERT1, CAMK2D, GREB1L, SORT1, PRLR, CNN3, BASP1, YWHAH, C1GALT1, CHKA, HIPK2, TMEM144, RICTOR, ABCA8, POLD3, SPAG9, ZNF704, PDCD6IP, CDK14, EMSY, CALM2, STXBP3, EIF1, SYNE1, USP53, NRG3, NINJ2, ZNF678, TJAP1, STRN3, HHIP, ARGLU1, MRTFA, FHIT, SERINC5, AIDA, MOBP, LINC02798, CACNA1D, AKT3, RBM48, ENOX1, SP4, RSU1, PDGFRA, PDLIM5, GNG12, SIK3, HNRNPC, RALGDS, LIN52, CDK13, RPL36A, TCP1, GLTP, FUS, ZDHHC11, PCDH9, ALCAM, FMNL2, GPR137C, CCT3, CCDC81, FAM110B, CYP2J2, ELAVL4, LRRTM4, FOXP2, WDR20, NSD1, INF2, NXPE3, LONRF3, SCLT1, CFH, PARD3, PPFIA2, MRPS28, ELOVL7, XPC, SPECC1, KCNMB4, MATN2, SYNGR1, DLG1, OSBPL3, MOSPD2, ZBED5, PLPP1, TMTC3, DPF3, THRB, AMBRA1, HLCS, CCSER2, DNAJA4, HSPB1, CMSS1, TPT1, GRIA2, UQCRH, ARHGAP1, BNC2, ICE1, GALNT15, CDK18, SHANK3, ZBTB37, NDUFA13, NCKAP5, TRA2A, BOK, GALNT17, SOX5, MSH6, FOXJ3, PRP4K, OLFM2, SEMA6A, HERC4, COX7C, TDRD3, GPRC5B, ZNF189, LPAR1, ACTG1, RO60, UHRF2, EXOC2, ANKRD28, MPHOSPH8, CASP8AP2, ARHGEF37, PRPF39, TRIM2, RORA, DSCAML1, OSBPL9, CEP97, ZBTB16, PDE4B, SVEP1, CLK1, STK39, GAS7, CPE, MYO1D, BMPR1A, LRRC8B, PPP3CA, PBRM1, HSD17B4, ELAVL3, ATP1B1, SLC22A23, CRYBG3, ABCA2, TMC7, NCOA6, MICAL3, LHFPL2, YEATS2, HNRNPK, SEPTIN11, ARHGAP17, RHOU, BCL6, FRMD4B, RUFY2, CEP78, SH3PXD2B, CLASP2, ELOB, AFG2A, PRIMA1, TMTC1, ASPA, LGR5, CEP128, SRGAP1, RGL1, TYRO3, POC1B, INO80, CELF2, AMZ1, PICALM, SPTLC2, NUDT4, WDPCP, SKP1, EFNA5, ATP1B2, FAXDC2, BOD1L1, GBE1, PCM1, CORO2B, CERS6, KANK1, NAA50, PSEN1, SERPINH1, FAM124A, AUTS2, ZRANB3, PEBP1, FXYD6, PRR5L, CD22, RBM33, MYRF, PPM1H, POU2F1, CDK8, SYT1, SLC24A2, RALGPS2, VDAC1, PHACTR4, KIF6, ZNF37A, HIP1, CMC2, SYTL4, CAP2, PCDH15, KCNH8, LIFR, PPP2R2B, PRKX, MDN1, DIDO1, IL1RAPL1, ARMCX4, SLC1A2, TRPM3, ST6GAL1, MGAT4C, GAB1, POU2F2, SKI, MTMR2, NLK, PSME4, FIGN, ARHGAP42, LUZP1, AKAP6, IKZF2, SH3D19, CACNA2D1, FOS, NRIP1, TASOR, RASSF8, FN1, KLHDC1, UBR2, KIDINS220, SLC35D2, AUH, NCAM2, SRRM2, TMCC3, MAL, TPPP, BTBD3, RPAP2, EML2, TTC17, MARCHF1, TTLL7, ANO4, APLP1, PTPRZ1, STARD9, AK5, ANKIB1, ANKMY1, KIAA1328, CCDC66, NXN, PRKG1, ASCC3, MRPS5, RAP1A, FBXL5, ZNF621, TGFBR2, AGTPBP1, CHN1, PCCA, PRTFDC1, MAP3K3, SEPTIN2, EPS15, HSP90AB1, NEK1, LAMA4, ZRANB2, MARCHF3, SLC9A9, ABHD6, MPPED2, NCOA7, KCND2, RAB28, ABCG1, AOPEP, DUSP10, NAALADL2, HNRNPDL, KLF13, PDE1C, ACTB, NCOR1, NPAS3, BACH2, SCFD2, SLCO1C1, SKIC3, SEMA3B, RESF1, PRKCQ, GNG7, RPS27A, CPOX, CPNE2, CCPG1, DNAJA1, CPQ, CHST11, ERBB3, SYNDIG1, ADAM19, FARP2, TRIO, NME9, ATG13, TASOR2, MOB1B, YPEL2, NDRG4, C10orf90, RFX7, KCNT2, SEMA4D, PPP4R1, ZNF528, AHCYL1, CNKSR3, SNAP25, BBS2, DYNC1I2, SANBR, ZC3H6, ASB3, SORBS1, PTK2, SPTBN1, HBS1L, HSPA6, SLC38A9, CHD1L, PLPPR1, RASSF2, WNK1, NCKAP1, EHBP1, HAPLN2, CHLSN, HUNK, RETREG1, RAD54L2, FAM222B, QTMAN, ATP1A3, ATP10B, ATP11A, NVL, PRKCB, TNIK, ZNF565, GRM3, ENGASE, ULK2, TLK2, CD81, TUBB2A, POLR2F, ARHGEF2, APC, BTBD7, BRD10, WDR7, TAF1, DISC1, ZNF253, PPID, CRADD, ACACA, PPA2, IL6ST, ARID1A, ACYP2, NFIB, FCHSD2, RNF144A, PRICKLE2, RALGPS1, ZZZ3, SLC39A11, MIB1, KCNAB1, ITPRID2, PLEKHH1, SPATA6, AP3B1, EYA3, ITSN1, FAM114A1, ACTN4, ZNF292, SCG2, KCNMB2, NFIA, DOCK3, TPM1, ASTN2, CEP85, ROCK2, DIS3L2, SLTM, ACSS2, TP53TG5, FBXL14, NOTCH2, FMR1, ZEB1, CCDC122, IDS, ABCA9, ATRNL1, FGFR1, STIP1, ZSWIM6, GPSM2, RBM41, FAM222A, MBOAT2, PHC3, ESCO1, LRMDA, FNBP1, ELF2, HYCC2, RASSF4, MARCHF6, DCLK2, CDC42BPA, CNDP1, POGZ, CHD7, OPALIN, PDP1, FAM185A, SPP1, UBE2R2, TTLL11, DAPK1, CENATAC, FAF1, MTFR1, SEC14L5, ABI1, EVA1C, NCOR2, AIG1, CLIP1, CNNM2, PTGES3, HNRNPF, PRDM6, LHPP, DAB2, RASAL1, EFHD1, KIAA1755, EEF1A1, TBC1D2, SAMD12, ZIC1, ULK4, SELENOW, ATP8A1, DLG2, SHPRH, CLDN11, FAM133B, PNRC1, FBXO32, TSPYL4, CRYAB, LIMCH1, CNTN1, ABLIM3, VWA1, AHI1, CLTC, GABRB2, EFEMP1, FAM13B, KLHL32, CARNS1, CTNNA3, NPIPB5, CERCAM, RABGAP1, VRK2, MAP4K4, KAT6A, UBR3, PUM1, CHIC2, MYO18A, KIF1B, LMTK1, PLEKHG3, ADAMTS18, TARS3, DDHD1, RAP1GDS1, SSH2, PLEKHA5, LHFPL6, UBE2D3, SEMA6D, BBX, HELZ, FXR1, TAOK1, RBMS3, SLAIN1, NDE1, PKD2, MTUS1, CCDC88A, ANKRD36C, DDX46, ALDH3A2, CYTH1, KLHL25, APP, ECHDC2, STAT3, SOX10, GREM1, PRKCZ, YWHAZ, MLLT10, RAB40B, EDIL3, KDM5A, TIMP3, CYFIP2, KANSL1L, CHD3, PACS2, PPM1B, NR4A3, ITCH, AGO2, CACYBP, BEX3, MIF, ZFYVE16, GIGYF2, PDE4D, SCD, NPTN, SLC22A3, NKTR, ATG4C, HTRA1, FLRT2, RFTN2, STARD3, CD55, DDR2, ZNF782, SUGT1, SLC5A3, BCL2L1, DNTTIP2, ZNF280D, TCF12, NDUFAF6, CARMIL1, PKM, PADI2, COMMD10, CEMIP, C21orf91, ADAM9, CADM2, LRRC28, NRGN, TFEB, TANK, DIP2A, RAI2, KIRREL3, MED27, SLC11A2, MBOAT7, MPZL1, CPB1, CPEB4, INPP1, SOX6, ARFGEF3, CLDND1, CEP104, VSIG10, PAXBP1, TESK2, KIAA0586, ZFP36L1, TUBA1B, NECAB1, TENT4B, SCN2A, PRRC2B, NDUFC2, APOE, METTL25, PALM2AKAP2, CHST3, CHD2, YWHAG, SUN2, SMARCA2, OSBP2, SH3BP4, PAG1, U2SURP, USP48, SLC7A14, LSAMP, TAF15, CBX5, CSGALNACT1, TMEM64, PPP3R1, SMURF1, PCSK5, CD59, ITFG2, FAT1, LHFPL3, ASAP1, CPED1, WNT5B, DIPK1A, ZC3H13, CAMK2G, PLCL1, LRRC1, RSF1, TNR, MICU2, NEFL, ZNF532, WLS, TSPAN7, TYW1B, RILPL1, MRPS6, CYRIA, KIF13A, PID1, RAD51B, PNMA2, KCNJ2, FNBP4, PLP1, ST6GALNAC3, ZFAND2A, BEX1, LANCL1, DOP1A, UGT8, LAMP2, CHL1, CLIC4, RCOR3, ZNF138, TOMM20, SARAF, BTAF1, DENND6A, GRK5, CERS4, ZNF83, EMC10, COLEC12, LIPE, PIK3C2B, DMD, RPLP1, IL18, MYO9B, RCAN2, NPC1, VIM, ARB2A, PWWP2A, STRN, TSHZ1, GPR37, DIP2B, XKR6, ERMP1, PPP1R21, PRR18, FAM3C, PPP2R3A, MYO6, APLP2, SORCS1, HSPA8, DPYSL5, SEPTIN8, DYM, FYN, MCU, HID1, FTL, RHBDL2, DOCK1, HDAC9, EPS8, CDC42BPB, HACE1, SPECC1L, KNOP1, PDE1A, GPM6A, SLC4A8, DNAJC6, BORCS5, PHF3, DIP2C, GPHRB, SLC4A4, DDX50, RDX, SLCO3A1, RPS6KC1, APTX, HSPA1B, FBXL7, HIP1R, CLSTN1, EPHA7, KCNQ3, ZNF609, PRRC2C, EEIG1, COX4I1, KLF12, URI1, CAMK2N1, COL11A1, TIMM23B, TANC1, CKB, TNRC6B, MFSD6, TSC22D2, VSNL1, ADGRL3, DNAJB6, TCEAL9, PPP2R2A, ST13, NFAT5, AGPAT4, TBC1D12, FKBP5, GPHN, MFAP3L, CRTC3, CD46, NAIP, ANKRD23, USP40, FECH, TTL, TSGA10, CFDP1, CLMN, NR4A1, FCHO1, PLCB1, MAP4K5, HSPD1, CCDC112, RNF220, CWF19L2, P4HA1, HMGB1, ZNF106, GALNT6, SLBP, SHC4, DDX17, BAZ2B, ARIH2, EIF1AX, ITIH5, NOL4, ANXA4, SLC3A2, MTMR7, USP32, TRPC1, NTRK2, MAF, PARN, NOP58, ATXN1, RANBP3L, CHSY3, HIVEP2, COBL, COL12A1, CTNNAL1, ECE1, OPHN1, SUMF1, SEL1L3, EZH1, PNPT1, PDE8A, SLC44A1, MSN, EXOC1, CDK17, RIMKLB, SLC5A11, DAAM1, BCAN, PAPOLA, SFMBT2, LIPA, SLC25A16, PIGL, HSPA5, AKAP9, PPP1R9A, REV1, UNC79, CAMK1D, CALR, AQP4, DENND4A, GPN1, RANGAP1, ARHGAP24, FRYL, CMYA5, DNAAF9, SNX9, ZNF451, LMO3, RSRP1, PPP1R16B, ATL1, BID, PRDX6, IWS1, ZFP14, DPYD, ROBO1, KAT2B, ITGA2, DNAJB4, ZNF721, ZNF146, SLC1A3, ZC3H11A, SRCIN1, ATE1, LRRC4C, CRYL1, DSTN, PPIG, GABARAPL2, INTU, TRAPPC10, RAB3IP, RNF213, MPP2, NHLRC3, TMTC4, RNPC3, PTPDC1, SON, ANKRD36B, ZNF439, KIF19, NHSL2, RTN3, COL5A2, CALM1, FTCDNL1, TAOK3, PARP8, BICC1, NCOA1, PPP1R12B, MAG, TTC39B, B3GAT1, NBL1, PLOD1, CORO1C, LAMA2, ADAM10, NADSYN1, CCT5, CCT8, ECPAS, S100PBP, CHORDC1, CXCL14, MITF, STOX2, RASGRF2, RABGEF1, SAMD4B, TRPC4AP, ZNF780B, PIGK, DIPK2A, RPS6KA5, ENOSF1, SREBF2, BIRC6, EYA2, EYA1, ATP6V1B2, ILRUN, CNTN2, NAPEPLD, USP54, GHR, NRXN1, FRMD5, TFDP2

Column: pnas.2300052120.sd03.xlsx-OLII-GeneId; pnas.2300052120.sd09.xlsx-OL_II-GeneId
Caption: Dataset S03 (XLSX)  Click here for additional data file
Genes (717): IGFBP7, HSPE1, TESC, GPM6A, NFIB, PLOD1, TUBGCP5, SESN3, RNF216, FKBP5, MBNL2, IGF1R, PACS1, TNS1, NRARP, COL4A2, CREB5, ALG14, DNAJB2, KCTD6, CCDC148, SLC2A3, UNC5C, PDE1C, MYRFL, FAM47E, TRPC1, DHDH, AGAP2, ARMCX4, ZFAND2A, DST, TRPM3, GPBP1, ECE1, FMNL2, DUSP16, GCLC, CEMIP, SERPINH1, CTBP2, RAB2B, RETREG1, PRICKLE2, STOM, TIAM1, SMOC2, NAA16, ZNF75D, GRM8, BICC1, CARS1, FAM149A, DNAAF9, SPSB4, ANAPC16, RORA, KDR, MID1, CRISPLD2, LPAR1, CGAS, HGSNAT, TBC1D1, MEF2C, ANKAR, DECR1, ENOX1, TSPAN5, ALCAM, TENT5A, FRY, COL4A4, MSL1, IL18, CDC14B, TRPC4, STAMBPL1, MAOA, PODN, BAG3, FGFR2, DPH6, PTPN13, LONRF3, ZNF462, PDGFRB, ZNF516, ETFA, GRB10, ARL17B, GALNT9, ZDHHC18, GULP1, SOX5, NFE2L2, MGLL, CD38, B3GNT2, CYTH3, DNAJA4, ADAM9, STPG4, ABHD2, GCNA, ADAMTS1, ADGRD1, ZNF706, HERC1, ZNF721, OLFML2B, MARCHF6, PTPRG, MROH7, TRAM2, COL6A1, RHOJ, SORBS1, DCBLD1, GBA2, HSPA4, ZNF83, GPC5, EFNB2, CKAP5, ANGPTL4, MEGF9, SAMD4A, RGS5, DENND4A, RNF13, MAFG, SPATA7, GJA4, TTLL7, C11orf52, ITPRIP, PTEN, KLHL23, SMIM3, FHIP1A, PKDCC, SLC13A3, TANK, PRKCA, SLC30A10, HSPA1A, DDR2, CREBZF, CELF2, CPE, ABHD3, SPSB1, PPP1R1B, SH3BGR, NID1, CA4, LPL, CYFIP1, CLIC1, NUDT4, FRMD3, GPHRB, MRPL18, AK3, BBS9, THSD7B, SRSF11, KLF9, A2M, CLU, TJP1, L3MBTL4, KCNE4, LRFN5, SNRK, ORC5, PHC2, TTC7A, XPO1, ITGAV, RAB4A, XAF1, BTG1, SON, RRAS2, DYNC2I1, B2M, IFI44L, AXL, SLC6A17, RPS7, NTRK3, TACC1, TAOK1, PRKD2, XKR6, PRLR, POU2F2, HSP90AB1, EDA, PRKRIP1, TENT4B, LHFPL2, HSPA6, OSMR, HEYL, EHD2, ACTR3C, HNRNPDL, TNS3, MAN2A1, CXCL12, NCAM1, TRAF3IP3, SRRM2, S1PR3, PDK4, FKBP4, PITPNC1, SGK3, FXR1, HSPA1B, EVC2, SNX4, ZNF536, GLI2, DAB2, HUNK, MERTK, ARHGEF28, ADGRB3, SH3BP5, HSPH1, DNAJC7, SNCAIP, PTGES3, ARNT2, COL11A1, KALRN, LSMEM1, PMVK, GPCPD1, MIB1, PDE7B, ZNF26, CALM2, PHACTR3, NXN, MKNK2, KANK4, ZNF609, NKTR, PHACTR2, BACE2, TPT1, LRRC7, YARS1, CPM, P2RY14, APOD, SUGT1, TBPL1, NKRF, SPTLC3, PTPRM, NAA50, PREPL, CLIP1, RSRP1, MCF2L, UBE2B, CYP39A1, PCDH9, SLC12A2, CPEB3, HIVEP2, CA2, UBR2, MEST, PAPSS2, COL4A1, DAB2IP, NR1D2, MDGA2, HSPD1, CNN3, GUCY1B1, KCNT2, JUN, DSP, PDE8B, TCEAL9, PWWP3A, PLEKHG3, WSB1, MPDZ, ADAMTS9, GPHRA, JMJD1C, CALD1, NOVA1, DNHD1, SRRM1, TRPC4AP, ADAMTS5, PRKD1, ADCY7, EFHD2, SMTN, MRPS6, PLOD2, PTPRJ, DOCK4, KIAA1217, UTP23, CHORDC1, FGFR1, FAM228B, HSPA9, ECHDC2, ZEB1, ERG, BLTP1, MSI2, FBXO31, CWF19L2, SESTD1, HDAC4, PLPP1, INPP4B, ADAMTS4, COL6A2, CTDSP1, MYRIP, HSPB1, HIGD1B, ATP13A3, ZFAND3, CCND3, DENND3, RAPH1, SLC12A7, AKNA, STC1, TCP1, DNAJB6, GSN, MT2A, PRPSAP1, NUDC, STARD3, CDC42BPA, GKAP1, AKAP1, HERC6, QKI, RAPGEF5, COLEC12, PACSIN2, SGIP1, KDM5B, SYNE2, ARMCX5-GPRASP2, SYNE1, PTH1R, EYA1, GBE1, FLNA, EXT1, MMP16, LRIF1, ANO6, ATP2C1, RAI2, AHCTF1, ARHGAP21, SCARB2, NOSTRIN, KANK1, ITGB5, CSRP2, ULK4, DLC1, NFIA, THOC6, PLEKHG4B, GPER1, SLC7A11, GALNT18, SLC6A12, FOXP2, ANKS1B, ACTA2, DLG2, MFGE8, CCT3, CRIM1, RBM4, LAMA2, APP, KANSL1, CRMP1, ESAM, TNS2, ADGRF5, FXYD6, TRIM69, CCSER2, WDPCP, PRDM6, TRAF6, HIBCH, PPP1R14A, GPX3, CACYBP, TEAD1, TBCK, NAV1, IFRD1, TSHZ1, ZIC1, USPL1, MICAL3, SIK3, ATP1A2, ST13, PTGDS, EDNRA, PPP2CB, TICAM2, GTF2A1, DSCAML1, DENND2B, TMEM242, FBLIM1, ABCA6, FMR1, CYSLTR2, ARHGAP26, UTRN, RAB3IP, SH2B3, FNIP1, PBRM1, RHOA, GBGT1, ABCC9, TPM4, ATXN10, ALDH1A2, LHFPL6, HSPA4L, HNRNPU, PTN, PPP6R3, SLC38A11, KANSL1L, COPA, GRM3, CEBPD, SMAD6, ITPRID2, TMEM204, SLC37A3, HIKESHI, SAMD9L, SLC24A3, NUCB1, TOB2, CCDC102B, SNAP23, NOP58, SPRY1, SLC5A3, TRIM13, KCNQ3, CHRNA5, ASAP2, STK24, ENDOD1, TBX2, CIRBP, LAMC3, RCSD1, SLC7A1, SPATS2L, PRKG1, SKI, HADHA, GNAS, SCMH1, AEBP1, CAP2, EVA1C, IL6R, EYA2, PPARGC1A, GNB2, DSEL, CDC14A, TANC2, P3H2, KLHL29, C1QTNF1, BNC2, EBF1, HMGB1, OPA1, AP3M2, RERG, MAFF, EFEMP1, DIP2B, MAGI2, STAT3, SCARA3, BMP4, KLHL42, CPED1, FLRT2, STIP1, CPT1A, PKP4, DAPK1, SMAD1, SQSTM1, BMP5, EPS15, BCL9, BCAS2, PDXK, STK39, BIRC3, NOTCH3, PLCG2, DENND2A, DNAJB1, OXR1, DNAJA1, MICOS10, LAMA4, SNRNP70, ABCA10, SSH2, GNAL, RASL12, NEGR1, FAM13C, MCU, KATNAL2, PLXDC1, LONRF1, PRKG2, LPP, VPS13D, GRAMD2B, HIP1, CD9, ZFHX3, LOXL3, PDE8A, RBX1, ABI3BP, TBL1XR1, CLIC2, RYR2, TRPC3, ZNF704, SMARCA2, N4BP2L2, APCDD1, PDCD4, PFKFB4, FERMT3, ERRFI1, GALNT17, NAALADL2, NEURL1B, CCDC81, CCT4, DGKB, C17orf67, NRIP1, AHNAK, APTX, TRIM26, CHST15, GRHL1, AGAP1, RASSF1, CABLES1, HIF3A, IFITM3, IFITM2, RASSF9, UBE2D3, DAAM2, ARHGAP5, ANK3, METTL21A, SEPTIN7, CEP112, MXI1, LZTS1, ENGASE, ATP5F1B, AHSA1, WASF2, PAPOLA, SCUBE2, MAPRE2, FGD6, GJC1, MYL9, ACADVL, PDE7A, TLN2, UBB, BCO2, DEAF1, SPARCL1, LCLAT1, CTNNAL1, MCOLN3, SPARC, RNF180, WBP1L, PHLDB3, KTN1, TARS1, LIN7A, PLEKHA7, IGF2BP2, UBE2H, PRNP, MAN1A1, CCDC59, ENOSF1, ANO3, PARP14, CHIC2, GRIP1, GGT5, ROBO1, CRYAB, ZC3H7B, SLC6A1, CAMK2D, IMMP2L, ERBIN, OSBPL1A, COXFA4L2, CH25H, KLHL25, SRGN, ADAM32, ATRNL1, PPID, EPHA7, MTSS1, PHACTR1, MLLT3, GUCY1A2, RANGAP1, SNX3, HSPA1L, FBXL14, NCBP3, BGN, ZBTB16, PDE3A, PCBP3, EFNA5, NEBL, GOLGA8A, PNLDC1, RHOB, ELOVL5, PDE10A, IGFBP4, KANK3, PDE1A, HSP90AA1, PTPRK, CACNA1C, RAI1, KIAA1328, HES4, CRELD1, C2CD2, ATF7IP2, NDST4, SEM1, PKD2, P4HA1, C7, CAMKMT, LEF1, TPD52, SHB, GPC6, DNAJB4, TMEM132C, MBOAT7, IFI44, PRKN, HNRNPA2B1, MOB4, HERC4, STIM2, KDM5A, FN1, MYOM1, LIMA1, TANC1, AOPEP
